Paper: PMC11361714
Gene lists read by software from the paper's tables and supplementary files (Rummagene). Names were converted to human gene symbols, whatever the organism studied; row order is not kept.

Column: v1.xml-Table_1-Unnamed_0
Genes (6): DYRK1B, KSR2, MC4R, NTRK2, PCSK1, SIM1
